Paper: PMC12569544
Source: Rummagene, which extracts columns of genes from supplementary tables. Genes are given as human symbols even where the study used another organism, and not in the table's order.

Column: frobt-12-1526287.nxml-TABLE_2-Capability
Genes (6): C2 C3 C4A C5 C6 C7
